Gene lists read by software from the paper's tables and supplementary files (Rummagene). Names were converted to human gene symbols, whatever the organism studied; row order is not kept.

Genes (5): TP53, IL6, CDKN2A, CCL2, GDF15
Column: ACEL-24-e70031-s001.pdf-32-Gene

Paper: PMC12151882
